Paper: PMC3989783
Gene lists read by software from the paper's tables and supplementary files (Rummagene). Names were converted to human gene symbols, whatever the organism studied; row order is not kept.

Column: 1756-0381-7-5.nxml--Symbol
Caption: In the framework of SEN [**1**]  The 29 genes identified in our previous genetic interaction study on bladder cancer using SENAHRRAKR1C3AXIN2BCL6BIRC3CARD15CATCCL5CCNHFTHFDGATA3GSTM3HSD17B4IGF1RIL1AINSRMASP1MBD2MMP1MYBL2NEDD5OPRM1PARP4PGRPIM1RERGTNKSTP53I3XPC
Genes (29): ALDH1L1, TNKS, AKR1C3, AHRR, PIM1, CCNH, PGR, HSD17B4, RERG, TP53I3, AXIN2, MYBL2, XPC, GSTM3, BIRC3, PARP4, MASP1, SEPTIN2, IGF1R, NOD2, CCL5, OPRM1, MBD2, BCL6, INSR, MMP1, CAT, GATA3, IL1A
